Gene lists read by software from the paper's tables and supplementary files (Rummagene). Names were converted to human gene symbols, whatever the organism studied; row order is not kept.

Genes (7): ABHD12, AFG3L2, ATXN10, GK, HM13, ROGDI, VPS11
Column: mmc2.xlsx-Supp_Table_6-Unnamed_5
Caption: Supplemental Tables S1–S6

Paper: PMC9483563
